Source: Rummagene, which extracts columns of genes from supplementary tables. Genes are given as human symbols even where the study used another organism, and not in the table's order.

Genes (9): C1QTNF2, CELF6, DGKK, IGH, NSRP1, PCSK1, SLC18A2, TMEM114, TNFRSF11B
Column: v1.xml-Table_2-Gene

Paper: PMC3711589
